Source: Rummagene, which extracts columns of genes from supplementary tables. Genes are given as human symbols even where the study used another organism, and not in the table's order.

Genes (12): ATF4 ATF6 CCND1 CCNE1 EIF2AK3 ERN1 GAPDH HSPA5 LARP1B MCM2 PCNA XBP1
Column: mmc3.docx-0-Genes

Paper: PMC11470178
